Paper: PMC11042931
Gene lists read by software from the paper's tables and supplementary files (Rummagene). Names were converted to human gene symbols, whatever the organism studied; row order is not kept.

Column: aging-16-205683-s002.xlsx-Sheet4-Unnamed_2
Genes (574): TSPO, CHST7, RPL5, MOCS2, STXBP1, RPL37, NDUFA13, EIF2AK3, GCLM, FUT6, UMPS, RPS5, HSD3B1, SULT1A2, A4GNT, OCA2, GATB, IL4, PRKAR2B, AZU1, FADS1, MLXIPL, MRPL51, TRAK1, ALG6, EIF3C, B3GNT5, BOLL, INHBA, DEGS1, NECAB3, AGPAT2, RPL29, RPL34, EIF5A, IQGAP1, PPP2CB, MRPS24, APOA2, DHCR24, EIF4A3, RPS3A, PRKAA2, GFUS, CACNA2D2, MAGT1, IFNL1, FDXR, ACACA, XYLT1, LARGE1, PYCR1, STX1A, EIF2B3, MARS2, FNTA, OXSM, MAST2, MRPL3, MRPL52, ADORA2A, B3GALT2, GNAI1, VPS9D1, GNGT2, ADIPOR1, PRKAR1B, RPL4, RAPGEF4, MARCKS, PPP2R5D, MAN1A2, PTS, POMT1, CHST3, RPL21, MAN1C1, TSFM, RPS9, EIF2A, YARS1, DPM1, SGMS1, AKR1D1, RPS17, RPS2, ADIPOR2, CD276, GNG3, STK11, POFUT3, PPP2CA, COX15, IDI1, EIF4B, GNG10, GCNT1, ELANE, PRKACB, BACE2, RPL39, EXT2, CD28, CHST11, FARSB, SYT5, GATM, DAZ1, MRPL10, GCK, RPL3, DEFB103A, GNGT1, ETNK1, RPL18A, DPH3, RRBP1, CHM, GALNT7, GCLC, PIGT, ATG7, ABCF1, TUSC3, CYP39A1, BCL3, RPL24, PLCB1, PAIP2B, HSD3B7, EIF3H, HS6ST1, FNTB, PTGES3, RPL38, ALG5, ST8SIA1, KRT7, ACLY, ACSL3, PMM2, ADCY8, RPL31, CSGALNACT1, PLCB2, TLR3, TYMS, HPGD, ALAS1, UROS, FADS2, RPS27, PPARGC1A, ADCY1, B4GALT1, AGPS, NOD1, GRM8, GMDS, PTGDS, GPAT4, RPL23A, KCNB1, AGO1, RPL35, TLR6, B4GALT7, CHST12, MRPL55, DPM2, RPL6, PAICS, GCG, TM4SF4, RPS19, SGMS2, PRKACG, FFAR1, DDAH2, CNBP, RPS6KB2, UPF1, FUT7, FUT4, CHST9, TLR1, NHERF4, EIF2S3, B3GALT6, OGT, PIGF, EXT1, EIF3D, IL9, PIGK, ST6GALNAC6, SERP1, RPL14, COQ7, PDSS1, VAMP2, NFE2L1, SARS2, PFKFB1, ADCY6, ALAS2, MGAT4B, ANG, GNB4, UCN2, GNG7, ALG1, ABCA1, PLOD1, HPRT1, IL18, CHST6, GNG2, GBGT1, CYP19A1, GCH1, SFTPD, ADRA2C, RAP1A, GUK1, CACNA1A, DPH1, DARS1, LTA4H, GLCE, NSDHL, HS3ST3B1, GCNT4, CYP11A1, ASMTL, CHPT1, PIGO, KCNS3, SDF2, MGAT4A, RPL26, GNA11, EIF2AK1, AKT1, MOGS, IL6, LIPC, SDHAF3, STT3B, ALG2, PRKCA, ADCY7, GALNT2, PPAT, EGFR, PGS1, EIF1, ALDH18A1, ADIPOQ, IMPA1, AARS1, TSC1, GHSR, UGDH, EIF2B4, EIF4H, SAMD4A, SLC5A7, ALG12, RPL28, GAMT, RPL22, CYP11B2, NDST1, ADCY2, COX10, PRKAR1A, UAP1, HS3ST5, RARS1, FUT9, CTPS1, DPM3, CYP27B1, RPL18, TLR4, NQO1, GYPC, DHCR7, TSPAN7, MTIF2, DGAT2, OAZ1, PIGS, PPOX, AIMP1, EIF3J, PI4K2A, GNB1, COG2, AP3D1, GNAQ, PABPC4, HSD11B2, PLCB3, GLP1R, FUT1, STT3A, TYR, ITPR3, GALNT6, CACNB2, HSP90AA1, LCAT, ST8SIA2, ADCY4, PIGC, PPP2R1A, CACNA1D, ADM, PI4KA, MRPS7, ADSS2, COQ3, HAS1, RPS3, NLRP12, FDPS, MTRF1, GCNT3, CEBPG, GNB2, RPL7, TRNAU1AP, ST8SIA3, EIF4A2, GNB3, BRCA1, WARS1, RPL30, ME1, HSP90AB1, PIK3C2A, DHRS9, GLA, ACSL4, MTIF3, FURIN, FECH, MIF, PI4KB, GNG11, IL10, PAIP2, CERS1, NACA, DCT, RPS10, LALBA, KCNJ11, CYSLTR2, ADRA2A, SOD1, GNA14, SIGIRR, HSPB1, GNG5, INHBB, ST8SIA4, NPC1L1, CACNB3, RPS4Y1, MAT2B, ADK, SPR, DDX25, POFUT1, EIF3B, PAH, RPS11, EEF2K, TLR9, CSGALNACT2, ST8SIA5, MCAT, PDSS2, EIF2B2, SPN, ADCY3, SLC25A10, ETF1, MPDU1, KARS1, GNB5, RPL9, KCNG2, CD37, ASMT, EIF1AX, GCNT2, HBS1L, RPS12, GNG13, SLC2A2, APBB1, CHST15, IRF4, COG3, ITPR1, CMPK1, GALNT1, BMP6, LTB, PEX7, RPL15, YBX2, CD36, ARPP19, EIF2B5, CDO1, EBI3, BCAT1, GPAA1, PAIP1, CACNA1E, COASY, PLCE1, METAP1, TNFRSF8, RPL7A, PCYT1B, GALNT5, PRKAB2, MLX, PIGZ, ITPR2, GNG8, PPP2R1B, FARS2, PEMT, TSPAN8, NR0B1, LDLR, GYS2, EIF4G3, BBOX1, ABCC8, AHCYL1, CD74, CHST8, RPN1, TGFB2, ALDH9A1, CHST13, RPL41, DGKE, PIGG, GCHFR, B3GALNT1, KCNC2, PIGU, SNAP25, EEF1A1, IGF2BP2, RPL27A, MRPL41, FUT5, EIF2AK4, GHRL, FOXP3, TM4SF5, CHRM3, FUT8, GNG12, DYRK2, B3GALT5, AIPL1, RAPGEF3, RPL8, COPS5, PIGA, ALK, B3GNT8, NR5A1, UGCG, DAZL, PIGB, FUT2, PRKAG2, GYG2, PNPLA3, DHPS, EIF1B, EIF5, PGGT1B, AKAP5, IL17F, GPR143, SCP2, LRP2, GNAI2, PRKAR2A, ADCY9, PIGV, TKT, RPL3L, GNG4, EIF2B1, CD81, EIF4G2, FASN, CACNA1C, PTGS1, OXER1, POMGNT1, DOLPP1, PRG3, LIPA, TALDO1, KEL, RPL11, APOA1, SEPSECS, CPOX, AGPAT1, EIF3F, MRPL23, TNIP1, DMD, EIF3G, PIGH, GAL3ST1, PCYT2, COG7, PTPRC, EIF3E, SLC2A1, TUFM, EIF3I, RIDA, AK5, INHA, PKLR, ALG8, BCL10, ADCY5, EIF3A, IL12B, GLMN, B3GALT4, PIGY, TLR8, RPL13, ACACB, ALAD, CYP7B1, ATF4, B3GAT2, PRKACA, INS, IL27, MVK, LPCAT1, TLR7, GMPS, GNA15, EREG, TFCP2L1, COQ2, RPL19, NANP, IL17A, GNAS, CERS5
